Paper: PMC11930443
Gene lists read by software from the paper's tables and supplementary files (Rummagene). Names were converted to human gene symbols, whatever the organism studied; row order is not kept.

Column: mmc1.docx-0-Gene
Genes (10): CD86 SOD1 MRC1 SPP1 GAPDH IL6 HMOX1 IL4 SOD2 IL10
